Paper: PMC4956504
Gene lists read by software from the paper's tables and supplementary files (Rummagene). Names were converted to human gene symbols, whatever the organism studied; row order is not kept.

Column: v1.xml-Table_4-Gene
Genes (9): CTSG, CYP19A1, ASAH1, SRD5A1, TEAD1, SRD5A3, CYP3A43, SRD5A2, CYP1B1
